Paper: PMC7039509
Source: Rummagene, which extracts columns of genes from supplementary tables. Genes are given as human symbols even where the study used another organism, and not in the table's order.

Column: pone.0229503.s002.docx-0-Genes
Caption: designed based on the gene sequence of Bos taurus and concluded in S1 and **S2**  Primer sequences used for qRT-PCR validation of the randomly selected genes involved spermatogenesis.(DOCX)  Click here for additional data file
Genes (19): ADAMTS1, CATSPER1, TEKT1, STAG3, CEP128, LAMA1, MEIOB, TEX12, SPACA1, CCT2, CFAP263, CDCA3, COL1A1, DAG1, PIWIL2, SPEF1, ZPBP, CHEK1, KIF18B
